Paper: PMC6103449
Gene lists read by software from the paper's tables and supplementary files (Rummagene). Names were converted to human gene symbols, whatever the organism studied; row order is not kept.

Column: v1.xml-Table_1-Gene_Symbol
Genes (5): HMGCR, SLCO4C1, KLB, A1BG, NEU1
